Source: Rummagene, which extracts columns of genes from supplementary tables. Genes are given as human symbols even where the study used another organism, and not in the table's order.

Genes (98): CYP27B1, RGS18, RNPS1, CFLAR, RPS5, EZH2, DUSP2, GFUS, NR3C1, GPR176, CDK4, HGS, INPP5D, EPRS1, CCNG1, SNRPD1, XBP1, ID3, ID2, DDX49, SMARCB1, RYK, CBR3, ERBB3, ALDH18A1, CDKN1A, AGT, CAT, SRM, KNDC1, RPS6, AFG3L2, RHOB, RPS19, EIF2B2, NXF1, WARS2, PPP4C, TWIST1, IGBP1, ARG1, TMED10, SULT1A3, IARS2, PARN, YME1L1, LMO4, CHMP2A, ZNF768, NUDT9, TTK, CDK11B, AKAP8L, UBA52, NME4, KDR, KCNQ1, MECP2, FDX1, SFPQ, PQBP1, BIRC5, RUVBL2, ALDH3B1, EPHA6, UBB, COPZ1, SNW1, SDHA, IQGAP1, ATG16L2, PPP2R3A, UBE2L6, PHACTR1, RASGRP1, FAH, SRSF3, PMM2, RAMP1, SAP18, LARS1, DDB1, MCM3, WRN, LMNB2, HSPE1, MYB, KRAS, EXOSC4, HLA-DQB1, RUVBL1, HDAC3, SOX2, COPB2, PSMD3, CSNK1E, XPNPEP1, PTMS
Column: oncotarget-07-27363-s003.xls-AZA-knockdown_connections-Name
Caption: a score of > 60 in “Overexpression Connections” gene sets of AZA and DAC (**Supplementary Table S2**)

Genes (10): PROCR, CDKN2C, MAGEB6, TFAP4, IFNB1, SATB2, LTBR, TNFRSF10B, CD40, IFNG
Column: oncotarget-07-27363-s003.xls-AZA-overexpression_connections-Name
Caption: a score of > 60 in “Overexpression Connections” gene sets of AZA and DAC (**Supplementary Table S2**)

Genes (100): THBS1, AK4, JUN, PAH, FOS, SLC16A3, UMODL1, ZNF671, CDO1, ENPP1, ACACA, EIF3J, MLST8, CDK4, MST1R, IL15RA, PARP2, PARG, E2F4, UQCRC1, OGDH, CTRB1, CDK8, LYN, MED28, HLA-DQA1, GBGT1, DIDO1, CTSL, IRS1, AGPAT2, GRHPR, MAPK14, HDAC1, RB1, ACLY, TOP2A, TRIM27, LGALS2, FAS, CHEK2, ARF1, TSSC4, ATM, VCP, HDAC10, IGF1R, EPHA6, LCK, RBCK1, AIM2, NOTCH1, PDHA1, PRKCD, NPRL2, PIAS2, HIF1AN, AGT, BRCA1, IGF2BP1, WARS2, AKR7A2, SGK1, SRSF2, PGK1, DLX3, SUCLA2, SMAD4, VRK3, MED12L, CHEK1, DACH2, GET3, ZNF785, MAPK13, CSK, LACC1, MALT1, GSK3A, MYB, PRNP, HMGA2, ZNF444, PAICS, OXSR1, PPARG, JADE1, TSEN2, ZNF559, PIAS1, ERBB3, CCNB1, MRGPRX2, FADD, RIOK3, ZNF597, NBN, PRKDC, RET, IL18RAP
Column: oncotarget-07-27363-s003.xls-DAC-knockdown_connections-Name
Caption: a score of > 60 in “Overexpression Connections” gene sets of AZA and DAC (**Supplementary Table S2**)

Genes (75): IKBKG, CDKN1A, GADD45A, OTX2, PHF13, PROCR, FBXO5, FOS, IFNG, PRKCE, CRK, HOXB13, ZBTB18, ZNF296, SLC37A4, SRC, IFNB1, HOXC4, NFE2L2, WWTR1, MSH2, OVOL2, MBNL1, CREB3L1, PAX8, IL2RB, OSR2, TFAP4, RELB, PRDM1, RAF1, SATB2, PHB1, GPR35, CDKN1B, LTBR, GPR146, POU5F1, P2RY2, EHF, ELK3, HEY1, TIRAP, HNF4A, RASD1, HOXA9, FOSL2, CD40, GATA2, MXD3, BCL10, HOXA6, PASD1, EBF1, EGR1, FOXA3, MEIS2, ISX, ERG, LYN, MECP2, FGR, DLX3, UGCG, SNAI3, ZFP36L1, TNFRSF10B, RORC, SNRPA, TRAF2, MAP2K6, MAGEB6, SOX2, KLF6, FLI1
Column: oncotarget-07-27363-s003.xls-DAC-overexpression_connections-Name
Caption: a score of > 60 in “Overexpression Connections” gene sets of AZA and DAC (**Supplementary Table S2**)

Paper: PMC5053656
